Paper: PMC4703778
Source: Rummagene, which extracts columns of genes from supplementary tables. Genes are given as human symbols even where the study used another organism, and not in the table's order.

Column: fgene-06-00351.nxml--24
Caption: is characterized by the activation of metalloproteinases (MMPs) by G-protein-coupled-receptors (GPCRs; Yarden and Sliwkowski, **2**)  Consensus analysisMMP1MMP2MMP10AREGEGF
Genes (5): MMP10, EGF, AREG, MMP1, MMP2
